Paper: PMC11932864
Gene lists read by software from the paper's tables and supplementary files (Rummagene). Names were converted to human gene symbols, whatever the organism studied; row order is not kept.

Column: main.nxml-Table_1-Gene
Genes (6): LPL, SLC27A2, NPC1L1, GAPDH, CD36, GOT2
